Source: Rummagene, which extracts columns of genes from supplementary tables. Genes are given as human symbols even where the study used another organism, and not in the table's order.

Genes (7): C5orf34 CKMT1A SPMIP4 C9orf152 APBB1 ARID5A ALDH1A3
Column: v2.xml-Table_1-Rab19_1_6

Genes (7): GRHL1 CKMT1B DVL3 DCDC1 HSPBAP1 EML1 DDX1
Column: v2.xml-Table_1-Rab19_2_6

Genes (7): IQSEC2 MSTO1 L2HGDH LHX4 NEFL KBTBD3 MYCBPAP
Column: v2.xml-Table_1-Rab19_3_6

Genes (7): OSGIN2 NTNG1 PAF1 OSBPL2 PIAS1 OXA1L POLR2H
Column: v2.xml-Table_1-Rab19_4_6

Genes (7): SYT11 RAB3A RNF157 SH3BP4 THUMPD2 RGS7 RAB36
Column: v2.xml-Table_1-Rab19_5_6

Genes (7): ZGRF1 TTLL4 ZNF670 TOX ZCCHC7 TTL TPMT
Column: v2.xml-Table_1-Rab19_6_6

Paper: PMC13596360
